Gene lists read by software from the paper's tables and supplementary files (Rummagene). Names were converted to human gene symbols, whatever the organism studied; row order is not kept.

Genes (627): AAAS, ABCC3, ABCD1, ABHD18, ABHD5, ABHD6, ABTB3, ADAMTS7, ADAMTSL1, ADAMTSL2, ADAR, ADCY9, ADGRB1, ADGRG1, ADGRG7, AEBP1, AGAP3, AGBL3, AKAP4, AKAP7, AKR1B1, AKR1E2, AMOTL2, AMPH, ANGPTL2, ANGPTL4, ANKRD10, ANKRD54, APBA2, APLP2, ARHGAP17, ARHGAP21, ARHGEF4, ARMC5, ARX, ASB2, ASPHD2, ASPM, ASRGL1, ATP13A2, ATP1B2, B3GNT7, B4GALT1, B4GALT6, BACE2, BBS9, BCHE, BCORL1, BGN, BMP5, BMP6, BMPER, BRME1, BSG, BSND, BST1, BTBD6, C11orf68, C1GALT1, C1QTNF1, C1QTNF2, C1R, C1RL, C1S, C1orf116, C1orf53, C20orf96, C3orf62, CA14, CAB39L, CABIN1, CABLES1, CABP5, CACNA1G, CALHM2, CAMK2G, CASC3, CAVIN1, CBR4, CC2D1A, CCDC117, CCDC141, CCDC172, CCDC191, CCDC8, CCL25, CCN5, CCNG2, CD160, CD2, CD248, CD3E, CD5L, CD7, CD81, CD83, CD96, CD99, CDC42EP1, CDH13, CDKN2C, CEL, CEND1, CERCAM, CES2, CFAP298, CFAP410, CFAP53, CFAP70, CHERP, CHKA, CHST14, CIMAP1B, CIT, CITED2, CIZ1, CLEC11A, CLSTN1, CLUH, CNOT4, CNRIP1, CNTFR, COBLL1, COIL, COL16A1, COL1A1, COL1A2, COL21A1, COL23A1, COL2A1, COL3A1, COL5A1, COL8A2, COLEC11, COLGALT1, CORO2B, COX6A2, CPN1, CPNE3, CPT1A, CPXM1, CPZ, CRAT, CREB3L1, CRISPLD2, CRYAB, CSGALNACT1, CSPG5, CSRP2, CTRL, CTSH, CUBN, CXCL12, CYB5R3, CYP39A1, CYP46A1, D2HGDH, DAB2IP, DACT1, DDB2, DDX60, DEXI, DFFB, DGAT1, DHX58, DIS3L, DNAH5, DNAJC22, DNASE1, DPH7, DTX2, DTX3L, DYDC2, ECE1, ECEL1, ECM1, ECRG4, EEFSEC, EFHD1, EFNB1, EHD2, EHF, EHMT2, ELMOD2, ELOVL4, EMILIN1, ENG, ENOX1, ENPP5, ENPP6, ENPP7, ENTREP3, EPB41L4A, EPHB3, EPHX3, EPN1, ERBB2, ESM1, ESR1, ETFRF1, EXD1, EXTL1, FAM163B, FAM180A, FAM3A, FAM53B, FAM78B, FBLN1, FBLN2, FCGBP, FIZ1, FLRT1, FLT4, FMO4, FMO5, FMOD, FOXO4, FSD1, FSTL1, FZD2, GAA, GATA4, GDF10, GHDC, GJA10, GJB1, GLB1, GLB1L, GLIS1, GLP1R, GM2A, GNA12, GNG7, GOLM2, GPC1, GPD1L, GPR137, GRIK4, GRN, GTF2A1, GZF1, GZMA, H2AC6, HDAC5, HEXIM1, HOOK2, HOXB8, HPSE, HSD11B2, HSPA4L, HTRA3, HYKK, IFI44, IFI44L, IFIH1, IFIT2, IFIT3, IFITM10, IFT122, IGFBPL1, IKBKG, IL22RA1, INCENP, INPP1, INSL3, INSYN1, INTS3, INTS5, INTS9, IQGAP2, IRF2BP1, IRF7, ISG15, ISLR, ISYNA1, ITGB5, ITIH5, JCAD, JUN, JUND, KANK2, KANK4, KCNF1, KCNJ5, KCNN1, KCNQ1, KCTD6, KDM4B, KIAA1210, KIRREL1, KLF15, KLHL22, KLHL36, KLHL38, LARP6, LARS2, LASP1, LCN8, LDOC1, LGALS3BP, LGALSL, LGR4, LIPC, LPL, LRFN3, LRIG3, LRP5, LRRC1, LTBP3, LTBP4, MAD1L1, MAGEF1, MAL, MAMDC2, MAP2K6, MAP3K10, MAPK15, MAPK7, MARK4, MBOAT7, MDH1B, MEGF6, MEIG1, MEPCE, MEX3B, MGAT4C, MGAT5B, MGST2, MIGA2, MITF, MMP2, MMP23B, MMP9, MMRN1, MOGS, MT-ND3, MTX1, MVB12B, MX1, MX2, MXRA8, MYC, MYLK4, MYOM3, MYOT, MZF1, NAGA, NCLN, NEIL3, NELFA, NEURL1, NFIB, NFIC, NGFR, NIT2, NMBR, NPR2, NPRL3, NRK, NRXN2, OAS1, OASL, ODAD1, OSR1, OSR2, P3H1, PABPC4, PACSIN2, PALM3, PAMR1, PAOX, PARG, PARP1, PARP9, PATZ1, PBX3, PCDH12, PCDH18, PCDH7, PCED1A, PCGF2, PCMTD2, PCNX3, PCSK6, PDCD1LG2, PDE4C, PDE9A, PDGFB, PDGFD, PDLIM2, PEDS1, PER2, PFKL, PGAP1, PGAP6, PIAS4, PID1, PIGQ, PIK3R1, PIPOX, PJA1, PLCD1, PLCL2, PLD1, PLEKHS1, PLIN3, PLOD1, PLPP7, PLTP, PLXNB2, PLXND1, PML, PMM2, POMT2, POT1, POU6F1, PPFIBP2, PPL, PPP1R10, PRELP, PREP, PRKACA, PRKD2, PRMT2IP, PRR12, PRR5, PRR7, PRSS12, PSD2, PSRC1, PTGFRN, PTH1R, PTMS, PTPDC1, PYCR3, RAB11B, RAB9B, RANGAP1, RAPGEF3, RARG, RASD2, RBM10, RBM47, RCN3, RDH16, RERGL, RGMA, RGMB, RGS6, RIMS2, RMDN2, RNASE4, RNF111, RNPEP, RNPEPL1, ROBO4, RSAD2, RTN1, RTP4, SACK1H, SALL2, SAMD1, SAMD9L, SARDH, SCAF1, SCARA5, SCCPDH, SCUBE1, SCUBE3, SDC2, SDK2, SDR16C5, SEC14L4, SEL1L3, SELENOP, SEMA4C, SEMA6C, SERPINB5, SESN1, SF1, SF3A1, SFRP1, SGCA, SGCB, SGSH, SH2B1, SH2D1A, SH3GL2, SH3YL1, SHOC2, SIMC1, SIPA1L3, SIX4, SKI, SKIC2, SLC13A5, SLC22A8, SLC24A3, SLC27A1, SLC29A4, SLC2A10, SLC2A4, SLC30A2, SLC35B2, SLC35C1, SLC38A10, SLC38A7, SLC60A1, SLC7A4, SLMAP, SMAD2, SMO, SMOC2, SMPD4, SNCA, SNRPN, SNTB1, SNX33, SP2, SPINK4, SPNS1, SPOCK2, SPON1, SRBD1, SSC5D, ST6GALNAC3, STARD6, SUGCT, SULF2, SULT1E1, SYNPO2, TAB1, TAF6L, TANGO2, TBC1D17, TBC1D8B, TBC1D9B, TBCEL, TBX2, TBXA2R, TCAP, TCF21, TCF7L1, TCF7L2, TENT5B, TESK1, THAP10, THBS2, THBS3, THRA, TIMP2, TKFC, TLE4, TLR5, TMC6, TMCC2, TMCO4, TMEM119, TMEM135, TMEM143, TMEM255B, TMEM260, TMEM45A, TMEM47, TMEM63A, TMEM8B, TMT1A, TNNC1, TNRC18, TNS3, TRANK1, TRAPPC9, TRERF1, TRIM11, TRIM22, TRIM8, TSC22D4, TSPAN14, TTC32, TTC34, TTC8, TXK, TYK2, UBA1, UBE2O, UGT1A6, USH1C, USP19, USP21, UST, VEGFD, VIM, VPS26B, WDFY2, WDR11, WDR86, WFS1, WNT11, WWP2, XAF1, XG, XPO1, YPEL3, ZAP70, ZBED8, ZBTB16, ZDHHC1, ZER1, ZFP36L2, ZFP64, ZFYVE28, ZNF132, ZNF175, ZNF23, ZNF385A, ZNF404, ZNF432, ZNF48, ZNF503, ZNF575, ZNF630, ZNF750, ZNF768, ZNF821, ZRANB3, ZSCAN26, ZSCAN31
Column: 12864_2017_4084_MOESM2_ESM.xlsx-1_UPREGULATED-Unnamed_1
Caption: Spliced Transcripts Alignment to Reference (STAR-aligner) software was used to perform RNA-Seq data read-alignment [**2**]  List of DEG found in the contrast “mid-gestation over luteolysis”. All genes detected with p < 0.01 passed the FDR < 0.1 selection (adjusted p-values). (XLSX 154 kb)

Genes (575): AAAS, ABCD1, ABHD18, ABHD5, ABHD6, ABTB3, ADAMTS7, ADAMTSL1, ADAR, ADCY9, ADGRB1, ADGRG1, ADGRG7, AEBP1, AGAP3, AGBL3, AKAP4, AKAP7, AKR1E2, AMOTL2, AMPH, ANGPTL2, ANGPTL4, ANKRD10, ANKRD54, APBA2, APLP2, ARHGAP17, ARHGAP21, ARHGEF4, ARMC5, ASB2, ASPHD2, ASRGL1, ATP13A2, ATP1B2, B3GNT7, B4GALT1, B4GALT6, BACE2, BBS9, BCHE, BCORL1, BMP5, BMP6, BMPER, BRME1, BSG, BSND, BST1, BTBD6, C11orf68, C1GALT1, C1QTNF1, C1QTNF2, C1R, C1RL, C1S, C1orf116, C1orf53, C20orf96, C3orf62, CA14, CAB39L, CABIN1, CABLES1, CABP5, CACNA1G, CALHM2, CAMK2G, CASC3, CAVIN1, CBR4, CC2D1A, CCDC117, CCDC141, CCDC172, CCDC191, CCDC8, CCNG2, CD160, CD2, CD248, CD5L, CD7, CD96, CD99, CDC42EP1, CDH13, CDKN2C, CEL, CEND1, CERCAM, CES2, CFAP298, CFAP410, CFAP53, CFAP70, CHERP, CHKA, CHST14, CIMAP1B, CIT, CITED2, CIZ1, CLEC11A, CLSTN1, CLUH, CNOT4, CNRIP1, COBLL1, COIL, COL16A1, COL1A2, COL21A1, COL23A1, COL5A1, COL8A2, COLEC11, COLGALT1, CORO2B, COX6A2, CPN1, CPNE3, CPT1A, CPXM1, CPZ, CRAT, CREB3L1, CRISPLD2, CRYAB, CSGALNACT1, CSPG5, CSRP2, CTRL, CTSH, CYP39A1, CYP46A1, D2HGDH, DAB2IP, DACT1, DDB2, DDX60, DEXI, DFFB, DGAT1, DHX58, DIS3L, DNAH5, DNAJC22, DPH7, DTX2, DTX3L, DYDC2, ECE1, ECEL1, ECM1, ECRG4, EEFSEC, EFHD1, EFNB1, EHD2, EHF, EHMT2, ELMOD2, ELOVL4, EMILIN1, ENG, ENOX1, ENPP5, ENPP6, ENPP7, ENTREP3, EPB41L4A, EPHB3, EPHX3, EPN1, ESM1, ESR1, ETFRF1, EXD1, EXTL1, FAM163B, FAM180A, FAM3A, FAM53B, FAM78B, FBLN1, FBLN2, FCGBP, FIZ1, FLRT1, FLT4, FMO4, FMO5, FMOD, FOXO4, FSD1, FSTL1, FZD2, GAA, GDF10, GHDC, GJA10, GJB1, GLB1L, GLIS1, GLP1R, GM2A, GNA12, GNG7, GOLM2, GPC1, GPD1L, GPR137, GRIK4, GRN, GTF2A1, GZF1, GZMA, H2AC6, HDAC5, HEXIM1, HOOK2, HOXB8, HPSE, HSD11B2, HSPA4L, HTRA3, HYKK, IFI44, IFI44L, IFIH1, IFIT2, IFIT3, IFITM10, IFT122, IGFBPL1, IKBKG, IL22RA1, INCENP, INPP1, INSYN1, INTS3, INTS5, INTS9, IQGAP2, IRF2BP1, IRF7, ISG15, ISLR, ISYNA1, ITGB5, ITIH5, JCAD, JUN, JUND, KANK2, KANK4, KCNF1, KCNJ5, KCNN1, KCNQ1, KCTD6, KDM4B, KIAA1210, KIRREL1, KLF15, KLHL22, KLHL36, KLHL38, LARP6, LARS2, LASP1, LCN8, LDOC1, LGALS3BP, LGALSL, LGR4, LRFN3, LRIG3, LRRC1, LTBP4, MAD1L1, MAGEF1, MAL, MAMDC2, MAP2K6, MAP3K10, MAPK15, MAPK7, MARK4, MBOAT7, MDH1B, MEGF6, MEIG1, MEPCE, MEX3B, MGAT4C, MGAT5B, MGST2, MIGA2, MMP2, MMP23B, MMRN1, MOGS, MTX1, MVB12B, MXRA8, MYLK4, MYOM3, MYOT, MZF1, NAGA, NCLN, NEIL3, NELFA, NEURL1, NFIB, NFIC, NGFR, NIT2, NMBR, NPR2, NPRL3, NRK, NRXN2, OAS1, ODAD1, OSR1, OSR2, P3H1, PABPC4, PACSIN2, PALM3, PAMR1, PAOX, PARG, PARP1, PARP9, PATZ1, PBX3, PCDH12, PCDH18, PCDH7, PCED1A, PCGF2, PCMTD2, PCNX3, PCSK6, PDCD1LG2, PDE4C, PDE9A, PDGFD, PDLIM2, PEDS1, PER2, PFKL, PGAP1, PGAP6, PIAS4, PID1, PIGQ, PIK3R1, PIPOX, PJA1, PLCD1, PLCL2, PLD1, PLEKHS1, PLIN3, PLOD1, PLPP7, PLTP, PLXNB2, PLXND1, PML, PMM2, POMT2, POT1, POU6F1, PPFIBP2, PPL, PPP1R10, PRELP, PREP, PRKD2, PRMT2IP, PRR12, PRR7, PRSS12, PSD2, PSRC1, PTGFRN, PTMS, PTPDC1, PYCR3, RAB11B, RAB9B, RANGAP1, RARG, RASD2, RBM10, RBM47, RCN3, RDH16, RERGL, RGMA, RGMB, RGS6, RIMS2, RMDN2, RNF111, RNPEP, RNPEPL1, ROBO4, RSAD2, RTN1, RTP4, SALL2, SAMD1, SAMD9L, SARDH, SCAF1, SCARA5, SCCPDH, SCUBE1, SCUBE3, SDC2, SDK2, SDR16C5, SEC14L4, SEL1L3, SELENOP, SEMA4C, SEMA6C, SERPINB5, SESN1, SF3A1, SFRP1, SGCA, SH2B1, SH2D1A, SH3GL2, SH3YL1, SHOC2, SIMC1, SIPA1L3, SIX4, SKI, SKIC2, SLC13A5, SLC22A8, SLC24A3, SLC27A1, SLC29A4, SLC2A10, SLC30A2, SLC35C1, SLC38A10, SLC38A7, SLC60A1, SLC7A4, SLMAP, SMAD2, SMO, SMPD4, SNCA, SNRPN, SNTB1, SNX33, SP2, SPINK4, SPNS1, SPOCK2, SPON1, SRBD1, SSC5D, ST6GALNAC3, STARD6, SUGCT, SULT1E1, SYNPO2, TAB1, TAF6L, TANGO2, TBC1D17, TBC1D8B, TBC1D9B, TBCEL, TBX2, TBXA2R, TCF21, TCF7L1, TCF7L2, TENT5B, TESK1, THAP10, THBS3, THRA, TIMP2, TKFC, TLE4, TLR5, TMC6, TMCC2, TMCO4, TMEM119, TMEM135, TMEM143, TMEM255B, TMEM260, TMEM45A, TMEM63A, TMEM8B, TMT1A, TNNC1, TNRC18, TNS3, TRANK1, TRAPPC9, TRERF1, TRIM11, TRIM22, TRIM8, TSC22D4, TSPAN14, TTC32, TTC34, TXK, TYK2, UBA1, UBE2O, UGT1A6, USH1C, USP19, USP21, UST, VEGFD, VIM, VPS26B, WDFY2, WDR11, WDR86, WFS1, WNT11, WWP2, XAF1, XG, XPO1, YPEL3, ZAP70, ZBED8, ZBTB16, ZDHHC1, ZER1, ZFP36L2, ZFP64, ZFYVE28, ZNF132, ZNF175, ZNF23, ZNF385A, ZNF404, ZNF432, ZNF48, ZNF503, ZNF575, ZNF630, ZNF750, ZNF768, ZNF821, ZRANB3, ZSCAN26, ZSCAN31
Column: 12864_2017_4084_MOESM2_ESM.xlsx-1_UPREGULATED-Unnamed_3

Genes (937): AAK1, ABCC5, ABCE1, ABCF1, ABCF2, ABHD1, ABHD2, ABHD8, ABL2, ABRACL, ABRAXAS1, ABT1, ACER3, ACKR1, ACKR2, ACSL3, ACSL4, ACSL5, ACSS3, ACTA1, ACTN2, ACTR2, ACVR1B, ADAM12, ADAMTS5, ADAMTS9, ADGRE2, ADGRE3, ADGRL4, ADM5, ADORA2A, ADRA2A, ADRB3, AFAP1, AFP, AGFG1, AGO3, AHI1, AIDA, AKAP13, ALCAM, ALDOB, ALG11, ALKAL1, ALOXE3, ALPK3, AMD1, AMOTL1, ANKFY1, ANKH, ANKRD1, ANKRD28, ANKRD34A, ANKRD46, ANKRD66, ANKS1B, ANO2, ANO5, ANO6, ANOS1, ANXA2, ANXA5, AOPEP, AP1B1, APBB1IP, APLP1, APOLD1, AQP6, AQP9, AREG, ARHGAP1, ARHGAP26, ARHGEF3, ARID5B, ARMC10, ARMC6, ARMCX3, ARMCX5, ARPC1B, ARPC2, ARPC5, ASCC2, ASPHD1, ATP1A1, ATP2A2, ATP2B1, ATP6V0A2, ATP6V1B2, ATP6V1C1, ATP8B1, ATPAF1, AZIN1, AZIN2, B3GALNT2, B3GNT2, B4GALT5, BACH1, BAG5, BAIAP2L1, BAZ1A, BCAP29, BCL2A1, BDKRB2, BICDL1, BIK, BIRC3, BLOC1S6, BLTP3B, BNIP2, BZW1, BZW2, C10orf90, C11orf87, C1orf21, C5AR1, C5AR2, C5orf22, C6orf89, CA12, CACNA1B, CALCOCO2, CAMTA1, CAPG, CAPN14, CAPN2, CAPZA1, CARD10, CARD19, CBARP, CBL, CBX3, CCDC136, CCDC93, CCKBR, CCL13, CCL2, CCL20, CCL3, CCL5, CCL7, CCND2, CCNYL1, CCR2, CCR5, CCR7, CCRL2, CCT6A, CD24, CD300E, CD55, CD58, CD59, CD70, CD80, CD82, CDA, CDC42EP3, CDC42SE1, CDCP1, CDH20, CDK14, CDKN1A, CDS1, CDS2, CDV3, CELF1, CEMIP2, CEP170B, CEP20, CFAP210, CFAP263, CFD, CFL1, CFL2, CGGBP1, CHD7, CHMP4B, CHP1, CHRNA6, CHRNB1, CIAO1, CIDEC, CKAP2L, CKB, CLCC1, CLCF1, CLDN12, CLDND1, CLEC5A, CLEC7A, CLIC2, CLIC4, CLIP4, CLN5, CMA1, CMTM6, CNNM4, CNOT6, CORO1C, COXFA4L3, CRACDL, CRCP, CREB5, CRK, CSDE1, CSF1, CSF2RA, CSMD3, CSNK1A1, CTNNAL1, CTNNBL1, CTPS1, CUL4A, CWC25, CXCL10, CXCL16, CYFIP2, CYLD, CYP27B1, CYSLTR2, DAPK3, DAPP1, DCLK1, DCUN1D2, DCUN1D4, DDX18, DDX21, DDX39A, DEF8, DET1, DGKD, DGKG, DIMT1, DMP1, DNAJA2, DOP1B, DOT1L, DPH1, DSG2, DUSP18, DUSP2, DUSP5, DUSP6, DUSP9, DXO, DYNC1LI2, EAF1, ECPAS, ECSCR, EIF2B1, EIF2S2, EIF3J, EIF4A1, EIF4E, EIF4EBP1, EIF4G2, EIF5, ELOF1, ELOVL1, ELOVL7, EMB, EML6, ENAH, ENDOD1, ENOPH1, ENSA, EPS15, EREG, ERGIC1, ERP27, ERRFI1, ESRRA, ESYT2, EVA1C, EXOSC1, EXOSC4, EZR, F2R, FADD, FAF2, FAM110A, FAM111B, FAM131B, FAM168B, FAM177A1, FAM20B, FAM20C, FANK1, FAP, FBXO32, FBXO33, FEZF2, FGF18, FGL2, FHDC1, FHL2, FHOD3, FITM2, FLVCR2, FMO2, FOSL1, FSTL3, FZD6, G3BP1, GALNT1, GALNT3, GALNT5, GCH1, GCNT4, GDAP1L1, GFI1, GFPT1, GFPT2, GFRA1, GHR, GLDN, GLIS3, GLUL, GMFG, GNA13, GNAI3, GNB5, GNE, GNGT2, GOLM1, GPATCH11, GPATCH4, GPCPD1, GPN3, GPR137B, GPR157, GPR161, GPR3, GPR55, GPR68, GPR82, GPRASP1, GPRASP2, GPRASP3, GPRC5A, GPRIN1, GPSM2, GRAMD1A, GRPEL1, GSAP, GSPT1, GZMB, HAO1, HAPLN3, HCLS1, HDAC3, HDAC9, HDGF, HFM1, HIPK3, HIVEP2, HIVEP3, HK2, HMGA1, HNRNPA1, HNRNPA3, HNRNPDL, HNRNPH2, HOMER1, HPCAL1, HPCAL4, HR, HRH2, HSD3B7, HSPA12A, IARS1, ICAM5, IER3, IFRD1, IGF1R, IGSF1, IGSF9B, IKBIP, IL10RA, IL15RA, IL17RA, IL19, IL1B, IL1R2, IL1RN, IL2RA, IL33R, IL36G, IL37, ILK, INIP, INPP5F, INPPL1, INSIG2, IP6K2, IPO5, IPO7, IQGAP1, IRF4, IRS2, ITGA2, ITGA5, ITGAE, ITGB1, ITPKC, ITPRID2, JAK1, JAM2, JPH1, KBTBD8, KCNH1, KCNH4, KCNJ2, KCNK5, KCTD10, KDM6B, KDM7A, KIF1B, KIF21A, KIF2A, KIF3C, KIF5A, KLHDC10, KPNB1, KREMEN1, KRT17, LAMC2, LAP3, LAT2, LBH, LBR, LCLAT1, LCP1, LEF1, LIMA1, LIMK1, LIMS1, LMAN1, LMCD1, LNPK, LPIN2, LRRC25, LRRC59, LRRC74A, LRRC8A, LRRC8B, LRRC8C, LRRFIP1, LSG1, LTB4R, LTBP2, LUZP1, LYAR, LYPLA1, LYZ, MAFF, MAGEB18, MAL2, MALL, MAMLD1, MAN1A1, MAP1B, MAP3K14, MAP3K9, MAPK6, MAPKAPK3, MAPRE1, MCEMP1, MCFD2, METAP2, METTL1, METTL25B, MFHAS1, MFSD2A, MICAL2, MIEF2, MMP1, MOB1A, MRAS, MRPL17, MRPS6, MRTFB, MSC, MSN, MSTO1, MTHFD1L, MTMR1, MTMR10, MTURN, MYL12A, MYLK, MYO1C, MYO1E, MYO1F, MYO3A, MYOF, NAA50, NABP1, NCF2, NDFIP2, NDP, NDRG1, NEDD9, NETO2, NEU2, NEU3, NFKB2, NFKBIA, NFKBIB, NGEF, NIP7, NIPAL2, NIPAL4, NLRP1, NMI, NOCT, NOL10, NOL6, NOLC1, NOP16, NOPCHAP1, NOS3, NPAS4, NRG1, NRIP3, NT5E, NTRK1, NUDCD1, NUDT15, NUP210, NWD1, NXPH3, OLR1, OSMR, P2RY12, P2RY13, P2RY2, PACRGL, PACSIN1, PAFAH1B2, PAICS, PAK1IP1, PAPPA, PAQR5, PARD6B, PCGF5, PCSK2, PCSK7, PCYT1A, PDCD11, PDCL3, PDE4B, PDE4D, PDE7B, PDGFA, PDLIM4, PDLIM5, PDP2, PECAM1, PEX5, PFKFB2, PFKFB3, PGAP4, PGPEP1, PHC2, PHLDA1, PIK3CB, PIK3R4, PIP, PITPNC1, PITRM1, PKIB, PKP2, PLA2G4E, PLA2G7, PLAC1, PLAUR, PLBD1, PLCXD2, PLEK, PLEKHA7, PLEKHA8, PLEKHH1, PLEKHM3, PLK3, PLXNC1, PMEPA1, PMP22, POC1B, POLR3A, POLR3D, POLR3E, POU2AF1, PPARGC1B, PPME1, PPP1R1A, PPP1R8, PRMT1, PRND, PROCR, PRRG1, PRSS23, PRSS54, PSMD11, PTGER2, PTGES, PTGIS, PTK2B, PTP4A1, PTP4A2, PTPN1, PTPN11, PTPN12, PTPN22, PTPRJ, PTPRN, PVR, QPCT, QRICH2, QRSL1, RAB13, RAB20, RAB22A, RAB31, RAB7B, RAD1, RAD54L2, RALBP1, RALGPS2, RAP1GAP, RAP1GAP2, RAP2A, RASA3, RASAL2, RASL10B, RASSF1, RB1, RBM3, RBM8A, RBSN, RCOR1, RDH10, RDH13, REEP1, REEP3, REL, RELA, RELL2, RFX5, RGCC, RGL2, RHBDL3, RHOD, RHOF, RIPK1, RIPK2, RIPK3, RIPOR3, RND1, RNF114, RNF144B, RPL22L1, RPL4, RPP40, RPS6KA3, RRAGD, RRAS2, RRM2, RUBCN, RUSF1, RWDD4, RYBP, RYR1, S100A2, S100A6, SACK1G, SACS, SANBR, SARNP, SATB2, SBNO2, SDAD1, SDC1, SDC4, SDR42E1, SEC23B, SEC24D, SELP, SEMA3D, SENP5, SERINC2, SERINC3, SERPINB10, SERPINB2, SERPINE1, SETDB2, SFT2D2, SH2D5, SH3BP2, SH3GL3, SH3PXD2B, SHANK1, SHISAL1, SHMT2, SIK2, SIN3B, SLA, SLAMF9, SLC10A7, SLC11A1, SLC16A12, SLC17A9, SLC1A1, SLC1A4, SLC20A1, SLC23A2, SLC25A14, SLC25A19, SLC25A37, SLC29A3, SLC2A1, SLC30A7, SLC35E4, SLC36A4, SLC39A14, SLC39A6, SLC41A2, SLC46A2, SLC4A10, SLC5A6, SLC5A8, SLC6A20, SLC7A1, SLC7A5, SLC8A3, SLCO4A1, SLCO5A1, SLIT2, SMAD7, SMIM3, SMOX, SMPDL3A, SMTN, SMURF1, SNAP25, SNCAIP, SNRPA1, SNRPF, SNX10, SNX27, SNX30, SOCS2, SOD2, SOST, SPECC1, SPINDOC, SPINK5, SPINT1, SPOP, SPP2, SPRED3, SPRY1, SPRYD3, SPTLC2, SRC, SRGAP1, SRGN, SRSF1, SRSF3, ST6GALNAC5, STAC2, STAMBP, STIM1, STK17A, STK17B, STK38, STK38L, STOX2, STRN3, STX11, STX3, STX4, SUN1, SUV39H2, SWAP70, SYAP1, SYNCRIP, SYNJ2BP, SYPL2, SYT12, SYT16, SYT6, SYTL2, TADA1, TAF4B, TAFA2, TAFA4, TAGAP, TAGLN, TAGLN2, TARDBP, TAX1BP3, TBC1D9, TBX20, TCF23, TCIRG1, TEAD1, TEAD4, TET3, TF, TFAP2C, TGFBR1, TGFBR2, TGM2, TGM3, TGOLN2, THBS1, THRB, TIAM2, TIGD1, TIGIT, TIMP3, TJP2, TKT, TLL1, TLR6, TMED10, TMED5, TMEM123, TMEM150C, TMEM156, TMEM167B, TMEM170B, TMEM178A, TMEM192, TMEM87B, TMOD1, TNC, TNFAIP3, TNFAIP6, TNFRSF11B, TNFRSF12A, TNFRSF18, TNFRSF9, TNFSF9, TNIK, TNIP3, TOR3A, TPM1, TPM2, TPM4, TPST1, TRAF3, TRAK2, TRAPPC6B, TREM1, TREML2, TRIM72, TRNAU1AP, TRPM6, TSKU, TTC27, TTLL6, TTPAL, TUB, TUBA4A, TUBB, TUBB3, TUBB6, TXN, TXNDC9, UAP1, UBA2, UBA5, UBE2A, UBE2D3, UBE2N, UBE2V2, UBQLN1, UMOD, UNC119B, UNC45B, UPK1B, USO1, USP2, USP31, USP4, UTP15, VASH1, VASH2, VASP, VAV2, VCL, VDR, VEPH1, VGF, VMP1, VPS13D, VPS54, WARS1, WASHC5, WASL, WDR1, WDR12, WDR3, WDR4, WDR55, WNT1, WNT4, WNT9B, WWP1, XPOT, XRN2, XYLT1, YARS1, YOD1, YWHAH, YWHAQ, YWHAZ, ZBED2, ZBTB18, ZBTB5, ZFYVE27, ZMAT2, ZNF185, ZNF211, ZNF24, ZNF280B, ZNF316, ZNF322, ZNF397, ZNF473, ZNF76, ZPR1, ZRANB1, ZSWIM4, ZWILCH
Column: 12864_2017_4084_MOESM2_ESM.xlsx-2_DOWNREGULATED-Unnamed_1

Genes (856): AAK1, ABCC5, ABCE1, ABCF1, ABCF2, ABHD1, ABHD2, ABHD8, ABL2, ABRACL, ABRAXAS1, ABT1, ACER3, ACKR1, ACKR2, ACSL3, ACSL4, ACSL5, ACSS3, ACTA1, ACTN2, ACTR2, ACVR1B, ADAM12, ADAMTS5, ADAMTS9, ADGRL4, ADM5, AFAP1, AGFG1, AGO3, AHI1, AIDA, AKAP13, ALCAM, ALDOB, ALG11, ALKAL1, ALOXE3, ALPK3, AMD1, AMOTL1, ANKFY1, ANKH, ANKRD1, ANKRD28, ANKRD34A, ANKRD46, ANKRD66, ANKS1B, ANO2, ANO5, ANO6, ANOS1, ANXA5, AOPEP, AP1B1, APBB1IP, APLP1, APOLD1, AQP6, AQP9, AREG, ARHGAP26, ARHGEF3, ARID5B, ARMC10, ARMC6, ARMCX3, ARMCX5, ARPC1B, ARPC2, ARPC5, ASCC2, ASPHD1, ATP1A1, ATP2B1, ATP6V0A2, ATP6V1B2, ATP6V1C1, ATP8B1, ATPAF1, AZIN1, AZIN2, B3GALNT2, B3GNT2, B4GALT5, BACH1, BAG5, BAIAP2L1, BAZ1A, BCAP29, BCL2A1, BICDL1, BIK, BLOC1S6, BLTP3B, BNIP2, BZW1, BZW2, C10orf90, C11orf87, C1orf21, C5AR2, C5orf22, C6orf89, CA12, CACNA1B, CALCOCO2, CAMTA1, CAPG, CAPN14, CAPN2, CAPZA1, CARD10, CARD19, CBARP, CBL, CBX3, CCDC136, CCDC93, CCKBR, CCL13, CCND2, CCNYL1, CCR2, CCR7, CCRL2, CCT6A, CD24, CD300E, CD55, CD58, CD59, CD70, CD82, CDA, CDC42EP3, CDCP1, CDK14, CDS1, CDS2, CDV3, CELF1, CEMIP2, CEP170B, CEP20, CFAP210, CFAP263, CFD, CFL1, CFL2, CGGBP1, CHD7, CHMP4B, CHP1, CHRNB1, CIAO1, CIDEC, CKAP2L, CLCC1, CLCF1, CLDN12, CLDND1, CLEC5A, CLEC7A, CLIC4, CLIP4, CMTM6, CNNM4, CNOT6, CORO1C, COXFA4L3, CRACDL, CRCP, CREB5, CRK, CSDE1, CSF1, CSF2RA, CSMD3, CSNK1A1, CTNNAL1, CTNNBL1, CTPS1, CUL4A, CWC25, CXCL16, CYFIP2, CYLD, CYP27B1, CYSLTR2, DAPK3, DAPP1, DCLK1, DCUN1D2, DCUN1D4, DDX18, DDX21, DDX39A, DEF8, DET1, DGKD, DGKG, DIMT1, DMP1, DNAJA2, DOP1B, DOT1L, DPH1, DSG2, DUSP18, DUSP2, DUSP5, DUSP6, DUSP9, DXO, DYNC1LI2, EAF1, ECPAS, EIF2B1, EIF2S2, EIF3J, EIF4E, EIF4EBP1, EIF4G2, EIF5, ELOF1, ELOVL1, ELOVL7, EMB, EML6, ENAH, ENDOD1, ENOPH1, ENSA, EPS15, EREG, ERGIC1, ERP27, ERRFI1, ESRRA, ESYT2, EVA1C, EXOSC1, EXOSC4, EZR, F2R, FADD, FAF2, FAM110A, FAM111B, FAM131B, FAM168B, FAM177A1, FAM20B, FAM20C, FANK1, FAP, FBXO32, FBXO33, FEZF2, FGF18, FGL2, FHDC1, FHL2, FHOD3, FITM2, FLVCR2, FMO2, FOSL1, FSTL3, FZD6, G3BP1, GALNT1, GALNT3, GALNT5, GCH1, GCNT4, GDAP1L1, GFPT1, GFPT2, GFRA1, GLDN, GLIS3, GMFG, GNA13, GNAI3, GNB5, GNE, GOLM1, GPATCH11, GPATCH4, GPCPD1, GPN3, GPR137B, GPR157, GPR161, GPR3, GPR55, GPR68, GPR82, GPRASP1, GPRASP2, GPRASP3, GPRC5A, GPRIN1, GPSM2, GRAMD1A, GRPEL1, GSAP, GSPT1, GZMB, HAO1, HAPLN3, HCLS1, HDAC3, HDAC9, HDGF, HFM1, HIPK3, HIVEP3, HK2, HNRNPA1, HNRNPA3, HNRNPDL, HNRNPH2, HOMER1, HPCAL1, HPCAL4, HSD3B7, HSPA12A, IARS1, ICAM5, IER3, IFRD1, IGSF1, IGSF9B, IKBIP, IL10RA, IL15RA, IL17RA, IL19, IL1R2, IL33R, IL36G, IL37, ILK, INIP, INPP5F, INPPL1, INSIG2, IP6K2, IPO5, IPO7, IQGAP1, IRF4, IRS2, ITGA2, ITGA5, ITGAE, ITGB1, ITPKC, ITPRID2, JAK1, JAM2, JPH1, KBTBD8, KCNH1, KCNH4, KCNK5, KCTD10, KDM6B, KDM7A, KIF1B, KIF21A, KIF2A, KIF3C, KIF5A, KLHDC10, KPNB1, KREMEN1, KRT17, LAP3, LAT2, LBH, LBR, LCLAT1, LCP1, LEF1, LIMA1, LIMK1, LIMS1, LMAN1, LMCD1, LNPK, LPIN2, LRRC25, LRRC59, LRRC74A, LRRC8A, LRRC8B, LRRC8C, LRRFIP1, LSG1, LTB4R, LTBP2, LUZP1, LYAR, LYPLA1, LYZ, MAFF, MAGEB18, MAL2, MALL, MAMLD1, MAP1B, MAP3K14, MAP3K9, MAPK6, MAPKAPK3, MCEMP1, MCFD2, METAP2, METTL1, METTL25B, MFHAS1, MFSD2A, MICAL2, MIEF2, MMP1, MOB1A, MRAS, MRPL17, MRPS6, MRTFB, MSC, MSN, MSTO1, MTHFD1L, MTMR1, MTMR10, MTURN, MYL12A, MYLK, MYO1C, MYO1E, MYO1F, MYO3A, MYOF, NAA50, NABP1, NDFIP2, NDP, NEDD9, NETO2, NEU2, NEU3, NFKB2, NFKBIA, NFKBIB, NGEF, NIP7, NIPAL2, NIPAL4, NLRP1, NMI, NOCT, NOL10, NOL6, NOLC1, NOP16, NOPCHAP1, NPAS4, NRG1, NRIP3, NT5E, NTRK1, NUDCD1, NUDT15, NUP210, NWD1, NXPH3, OLR1, OSMR, P2RY12, P2RY13, PACRGL, PACSIN1, PAFAH1B2, PAICS, PAK1IP1, PAPPA, PAQR5, PARD6B, PCGF5, PCSK2, PCSK7, PCYT1A, PDCD11, PDCL3, PDE4B, PDE4D, PDE7B, PDLIM4, PDLIM5, PDP2, PECAM1, PEX5, PFKFB2, PFKFB3, PGAP4, PGPEP1, PHC2, PHLDA1, PIK3CB, PIK3R4, PIP, PITPNC1, PITRM1, PKIB, PKP2, PLA2G4E, PLA2G7, PLAC1, PLAUR, PLBD1, PLCXD2, PLEKHA7, PLEKHH1, PLEKHM3, PLK3, PLXNC1, PMEPA1, PMP22, POC1B, POLR3A, POLR3D, POLR3E, POU2AF1, PPARGC1B, PPME1, PPP1R1A, PPP1R8, PRMT1, PRND, PROCR, PRRG1, PRSS23, PRSS54, PSMD11, PTGIS, PTK2B, PTP4A1, PTP4A2, PTPN1, PTPN11, PTPN12, PTPN22, PTPRJ, PTPRN, PVR, QPCT, QRICH2, RAB20, RAB31, RAB7B, RAD54L2, RALBP1, RALGPS2, RAP1GAP, RAP1GAP2, RAP2A, RASA3, RASAL2, RASL10B, RASSF1, RB1, RBM3, RBM8A, RBSN, RCOR1, RDH10, RDH13, REEP1, REEP3, REL, RELA, RELL2, RFX5, RGCC, RGL2, RHBDL3, RHOD, RHOF, RIPK1, RIPK2, RIPK3, RIPOR3, RND1, RNF114, RNF144B, RPL22L1, RPP40, RPS6KA3, RRAGD, RRAS2, RRM2, RUBCN, RUSF1, RWDD4, RYBP, RYR1, S100A2, S100A6, SACK1G, SACS, SANBR, SARNP, SATB2, SBNO2, SDAD1, SDC1, SDC4, SDR42E1, SEC23B, SEC24D, SELP, SEMA3D, SENP5, SERINC2, SERINC3, SERPINB10, SERPINB2, SETDB2, SFT2D2, SH2D5, SH3BP2, SH3GL3, SH3PXD2B, SHANK1, SHISAL1, SHMT2, SIK2, SIN3B, SLA, SLAMF9, SLC10A7, SLC16A12, SLC17A9, SLC1A4, SLC20A1, SLC23A2, SLC25A19, SLC25A37, SLC29A3, SLC30A7, SLC35E4, SLC36A4, SLC39A14, SLC39A6, SLC41A2, SLC4A10, SLC5A6, SLC5A8, SLC6A20, SLC7A5, SLC8A3, SLCO4A1, SLCO5A1, SLIT2, SMAD7, SMIM3, SMOX, SMPDL3A, SMTN, SMURF1, SNAP25, SNCAIP, SNRPA1, SNRPF, SNX10, SNX27, SNX30, SOCS2, SOD2, SOST, SPECC1, SPINDOC, SPINT1, SPOP, SPP2, SPRED3, SPRY1, SPRYD3, SPTLC2, SRGAP1, SRGN, SRSF1, SRSF3, ST6GALNAC5, STAC2, STAMBP, STIM1, STK17A, STK17B, STK38, STRN3, STX11, STX3, STX4, SUN1, SUV39H2, SWAP70, SYAP1, SYNCRIP, SYPL2, SYT12, SYT16, SYT6, SYTL2, TADA1, TAF4B, TAFA2, TAFA4, TAGAP, TAGLN, TAGLN2, TARDBP, TAX1BP3, TBC1D9, TBX20, TCF23, TCIRG1, TEAD1, TEAD4, TET3, TFAP2C, TGFBR1, TGFBR2, TGM2, TGM3, TGOLN2, THBS1, THRB, TIAM2, TIGD1, TIGIT, TKT, TLL1, TLR6, TMED10, TMED5, TMEM123, TMEM150C, TMEM156, TMEM167B, TMEM170B, TMEM178A, TMEM192, TMEM87B, TMOD1, TNC, TNFAIP3, TNFAIP6, TNFRSF11B, TNFRSF12A, TNFRSF18, TNFRSF9, TNFSF9, TNIK, TNIP3, TOR3A, TPM1, TPM2, TPM4, TPST1, TRAF3, TRAK2, TRAPPC6B, TREML2, TRIM72, TRNAU1AP, TRPM6, TSKU, TTC27, TTLL6, TTPAL, TUB, TUBA4A, TUBB, TUBB3, TUBB6, TXN, TXNDC9, UAP1, UBA2, UBA5, UBE2A, UBE2D3, UBE2V2, UBQLN1, UNC119B, UNC45B, UPK1B, USO1, USP2, USP31, USP4, UTP15, VASH1, VASH2, VAV2, VCL, VDR, VEPH1, VGF, VMP1, VPS13D, VPS54, WARS1, WASHC5, WASL, WDR12, WDR3, WDR4, WDR55, WNT1, WNT4, WNT9B, WWP1, XPOT, XRN2, YARS1, YOD1, YWHAH, YWHAQ, YWHAZ, ZBED2, ZBTB18, ZBTB5, ZFYVE27, ZMAT2, ZNF185, ZNF211, ZNF24, ZNF280B, ZNF316, ZNF322, ZNF397, ZNF473, ZNF76, ZPR1, ZRANB1, ZSWIM4, ZWILCH
Column: 12864_2017_4084_MOESM2_ESM.xlsx-2_DOWNREGULATED-Unnamed_3

Genes (170): ACTL7A, ADCK5, ADGRG7, ADRA1B, ANKRD10, AOC1, ARHGEF39, ARL5A, BACE2, BMP5, BUB1, BUB1B, C16orf46, CA2, CABLES1, CCDC172, CCDC3, CCNA2, CCNF, CD83, CDC20, CDH22, CEL, CENPI, CENPK, CENPL, CEP43, CGREF1, CHEK1, CPN1, CRISPLD2, CRYAB, CSAD, CSGALNACT1, CSPG5, CTNNBIP1, CXCR4, CYP17A1, DEPDC1, DEPDC1B, DIAPH3, DLGAP5, DNAJC25, DUSP7, E2F1, E2F8, EBF2, ECEL1, ELOVL4, ENPP7, ERCC6L, ESM1, EXT1, F2RL2, FA2H, FAM151B, FBXL6, FOXRED2, FSTL1, GINS4, GJA10, GNA14, GPD1L, GPX7, GTSE1, HAUS8, HJURP, HOXA13, HSD17B2, IFIT2, IGFBP1, ING3, KIF20A, KLF8, KLKB1, KNTC1, LIPJ, LMNB1, LPL, LSM5, MAL, MAT1A, MBNL2, MED4, MELK, MEX3B, MMRN1, MORN1, MT-ND2, MT-ND3, MTERF2, MTFR2, MYBL2, NCAPG, NCAPH, NEIL3, NEK2, NPR2, NRXN2, NT5E, NTNG1, OAF, OCIAD2, OMA1, OTOR, PARP2, PCLAF, PDP1, PDSS1, PFKFB4, PIMREG, PITPNB, PLEK2, PLK1, PLPP3, PLXDC1, POGLUT2, PPIC, PRC1, PTH2R, RAB19, RACGAP1, RAD51, RAD51AP1, RAD54B, RELN, RFC4, RIMS2, RNF208, RRH, SACK1D, SAXO6, SDC2, SEMA6D, SLC16A6, SLC1A7, SLC44A3, SLC60A1, SMOC2, SNCA, SPC25, SRARP, STK3, SULT1E1, TECTA, TFRC, TLR9, TMCC2, TMEM163, TMEM204, TMEM267, TMEM47, TMOD3, TNFRSF13C, TNFRSF19, TNFSF13B, TNNC1, TOP2A, TPX2, TRMT10B, TTK, UBE2C, UGT1A6, WNT11, XPO1, YBX3, ZBTB16, ZBTB8A, ZNF23, ZNF404
Column: 12864_2017_4084_MOESM3_ESM.xlsx-1_UPREGULATED-Unnamed_1; 12864_2017_4084_MOESM3_ESM.xlsx-3_UPREGULATED-Unnamed_1
Caption: perform RNA-Seq data read-alignment [27]. As for the reference genome, the Ensembl genome build CanFam**3**  List of DEG found in the contrast “mid-gestation over antigestagen”. Shown are the following lists: (1–2) list of genes with p < 0.01; (3–4) list of genes with adjusted p-values (i.e. FDR <0.1). (XLSX 71 kb)

Genes (156): ACTL7A, ADCK5, ADGRG7, ANKRD10, AOC1, ARHGEF39, ARL5A, BACE2, BMP5, BUB1, BUB1B, C16orf46, CABLES1, CCDC172, CCDC3, CCNA2, CCNF, CDC20, CDH22, CEL, CENPI, CENPK, CENPL, CEP43, CGREF1, CHEK1, CPN1, CRISPLD2, CRYAB, CSAD, CSGALNACT1, CSPG5, CTNNBIP1, CYP17A1, DEPDC1, DEPDC1B, DIAPH3, DLGAP5, DUSP7, E2F1, E2F8, EBF2, ECEL1, ELOVL4, ENPP7, ERCC6L, ESM1, EXT1, F2RL2, FA2H, FAM151B, FBXL6, FOXRED2, FSTL1, GINS4, GJA10, GNA14, GPD1L, GPX7, GTSE1, HAUS8, HJURP, HOXA13, HSD17B2, IFIT2, IGFBP1, ING3, KIF20A, KLF8, KNTC1, LIPJ, LMNB1, LSM5, MAL, MAT1A, MBNL2, MED4, MELK, MEX3B, MMRN1, MORN1, MTERF2, MTFR2, MYBL2, NCAPG, NCAPH, NEIL3, NEK2, NPR2, NRXN2, NT5E, NTNG1, OAF, OCIAD2, OMA1, OTOR, PARP2, PCLAF, PDP1, PDSS1, PFKFB4, PIMREG, PITPNB, PLEK2, PLK1, PLPP3, PLXDC1, POGLUT2, PPIC, PRC1, PTH2R, RAB19, RACGAP1, RAD51AP1, RAD54B, RELN, RFC4, RIMS2, RNF208, RRH, SACK1D, SAXO6, SDC2, SEMA6D, SLC16A6, SLC1A7, SLC44A3, SLC60A1, SNCA, SPC25, SRARP, STK3, SULT1E1, TECTA, TFRC, TMCC2, TMEM163, TMEM204, TMEM267, TMOD3, TNFRSF13C, TNFRSF19, TNFSF13B, TNNC1, TOP2A, TPX2, TRMT10B, TTK, UBE2C, UGT1A6, WNT11, XPO1, ZBTB16, ZBTB8A, ZNF23, ZNF404
Column: 12864_2017_4084_MOESM3_ESM.xlsx-1_UPREGULATED-Unnamed_3; 12864_2017_4084_MOESM3_ESM.xlsx-3_UPREGULATED-Unnamed_3

Paper: PMC5618722 (part 4 of 5)
